Paper: PMC12280214
Source: Rummagene, which extracts columns of genes from supplementary tables. Genes are given as human symbols even where the study used another organism, and not in the table's order.

Column: 41467_2025_Article_61650.nxml-Table_1-Gene_Known_Locus
Genes (12): RIN3, APOE, ABCA1, FDFT1, IDUA, OTULIN, AP4E1, ADAMTS1, PICALM, RASGEF1C, BIN1, RASA1

Column: 41467_2025_Article_61650.nxml-Table_2-Gene
Genes (25): SOD1, COG7, MEOX2, SEMA6D, BTN3A1, CACNA1D, TPD52, EOMES, ARHGAP25, KCNAB3, ZNF597, SH3BP5, ASIP, LSM2, ZC2HC1A, ZCCHC2, TARS3, SIAH3, TRPC3, LY6H, HNRNPDL, FBXO25, CCDC126, MCTP2, RPL32

Column: 41467_2025_61650_MOESM3_ESM.xlsx-Supplementary_Data_1-Reported_gene
Genes (83): ICA1, MS4A6A, NCK2, RHOH, PRKD3, CSTF1, ALPK2, ANK3, SEC61G, ANKH, GPR141, ADAM10, TPCN1, ADAM17, PLEKHA1, ABCA1, PLCG2, MAF, CR1, CLU, ADAMTS1, UMAD1, SPI1, CD33, TREM2, APP, TSPAN14, AGRN, JAZF1, SPPL2A, IDUA, FOXF1, ABCA7, HESX1, SHARPIN, IQCK, ECHDC3, CTSH, CTSB, COX7C, HLA-DRB1, PICALM, BIN1, TMEM106B, APH1B, MYO15A, WDR81, CLNK, ADAMTS4, SORL1, FERMT2, SLC24A4, IL34, HS3ST5, RASGEF1C, LILRB2, CNTNAP2, DOC2A, MEF2C, PRDM7, APOE, NTN5, MME, GRN, SLC2A4RG, SIGLEC11, ZCWPW1, TSPOAP1, SCIMP, RBCK1, TNIP1, EPHA1, INPP5D, KAT8, WWOX, SORT1, KLF16, WDR12, HAVCR2, BLNK, SNX1, CD2AP, CYB561

Column: 41467_2025_61650_MOESM3_ESM.xlsx-Supplementary_Data_1-Consensus_Gene
Genes (53): EGFR, APH1B, TPCN1, ADAMTS1, RHOH, CNTNAP2, HS3ST5, MEF2C, INPP5D, APP, RASGEF1C, GNGT2, LILRA5, ADAM10, JAZF1, FOXF1, SPPL2A, CPSF3, NCK2, TMEM106B, MAF, APOE, CD2AP, EPHA1, SHARPIN, MS4A6A, TNIP1, FERMT2, AGRN, ABCA1, CCDC6, BIN1, CIAO2A, CD33, CTSH, SORL1, TSPAN14, IDUA, CLNK, IL34, SORT1, ECHDC3, RBCK1, CLU, PICALM, WDR81, GRN, MME, PRKD3, CR1, PLEKHA1, HAVCR2, DOC2A

Column: 41467_2025_61650_MOESM3_ESM.xlsx-Supplementary_Data_5-Gene
Genes (38): TARS3, RASA1, SH3BP5, ZCCHC2, BTN3A1, APOE, OTULIN, ABCA1, LY6H, ADAMTS1, IDUA, ZC2HC1A, RIN3, EOMES, FDFT1, ZNF597, LSM2, RTF2, KCNAB3, ARHGAP25, CACNA1D, HNRNPDL, TPD52, COG7, PICALM, ASIP, SIAH3, TRPC3, MCTP2, RPL32, FBXO25, BIN1, SEMA6D, CCDC126, AP4E1, SOD1, RASGEF1C, MEOX2

Column: 41467_2025_61650_MOESM3_ESM.xlsx-Supplementary_Data_6-gene2
Genes (5): IDUA, BIN1, SH3BP5, ABCA1, APOE
